Paper: PMC10193229
Source: Rummagene, which extracts columns of genes from supplementary tables. Genes are given as human symbols even where the study used another organism, and not in the table's order.

Column: mmc2.xlsx-Table_S8-Unnamed_0
Caption: well as transporter and EV-linked activities (p < 0.05, logFC>1, n = 130 genes, **Table S8**)  Table S8. Pathway enrichment analysis of the differentially expressed genes, related to Figure 6 and Table S7
Genes (128): PRAP1 CAPN3 RAB11FIP3 SLC22A12 CSDC2 GLYATL1 FMO1 SMIM24 SLC16A9 SLC2A9 SLC6A13 LRRC19 TGM2 SLC17A3 GDA TINAG BBOX1 ACSM2B AQP1 IYD LGALS2 MT1H ANAPC2 AFG2A MAPRE3 HOXC10 TMEM174 AP4M1 RASSF4 KCNMB4 DHX34 SYNPO AGXT2 NPR3 EPB41L2 PRLR CTXN3 SOD3 HAO2 SPRY4 OAF CXCL14 UPP2 TBX6 S100A2 COL4A3 MAPK12 PTGER1 CRYAB MAP7 GGH SLPI FABP1 IL32 MYH8 SLC47A1 CLHC1 PALM RBP5 PIPOX ACSM5 SLC16A12 ACMSD ALDOB LYG1 A1CF FAM110B MCCD1 DZIP1 FGF1 PDZK1IP1 RNF186 CYP4A11 DIO1 OSGIN1 MYL3 NOX4 STC1 HNF4A SLC22A8 ANPEP SLC7A7 FGL2 NAT8 UGT2B7 PIP5K1C ABCC6 GPX3 AMN TNFRSF11B CYP17A1 CLDN10 SLC12A3 SLC28A1 DMGDH MSRA FTCD SUCNR1 P4HA2 PRR35 AKAP19 ACSM2A TONSL FYN HPD CMPK2 ASPDH SLC13A3 POTEM GLYAT RNF144A TGM4 AKR7A3 SLC5A12 VIM SUSD3 ST3GAL6 ESPN USH1C SPP1 RLN1 UPB1 CFAP90 GLUD2 TEP1 IGIP MIOX KCNIP4
